Paper: PMC9618568 (part 34 of 47)
Source: Rummagene, which extracts columns of genes from supplementary tables. Genes are given as human symbols even where the study used another organism, and not in the table's order.

Column: 41467_2022_34255_MOESM6_ESM.xlsx-PODO-Unnamed_0
Caption: the R package Harmony17 (Fig. 1a, b). Differentially expressed genes were identified (Supplementary Data 1–**3**)  Supplementary Data 3
Genes (1066): TNFRSF11B, TEAD1, KDM6A, SCN2A, ATP13A3, TSC22D3, RAMP3, TNFAIP2, ZBTB7A, SOX5, CLCN5, FXYD2, STARD13, PCGF5, CALD1, CMIP, GRK5, PROSER2, KCNK5, EPB41L2, ARHGAP6, DPEP1, EVA1C, MACC1, ALDH1L1, PKD2, MAP3K1, NBEAL1, ZBTB7C, PRKCI, PLCB4, AP1S3, HECW1, CPVL, BACH1, MTA3, BICC1, DGKH, NHS, RNF144B, RGL1, ARID5B, FRMD3, APPBP2, HTRA1, BRD4, ANXA3, SREBF2, PPP1R12B, IQGAP1, ATP1B1, CNTN3, ANKRD33B, PSAP, GPD2, IQGAP2, PLEKHG1, QKI, TRERF1, GOLGA8B, SLC34A1, TNFSF10, HGD, NMD3, RNF152, PCDH9, TLE1, MYO9A, PDK4, LRRK2, SPATA13, FNDC3A, PPP1CB, SERP1, PDZRN4, ITGB6, TMEM52B, TSC22D2, AKAP13, DDX17, ABI1, SLC5A10, TNNT2, CFAP54, PDZD2, INTS12, VCAN, CADPS2, GBE1, UBC, AKAP12, ZHX2, BCAM, WNT5B, EFNA5, EPB41L4A, SMAD3, ACSM3, DLG2, SEMA3B, TMCC3, SOX4, ADAMTSL3, TSC22D1, ITGA2, ZFAND5, PLEKHA1, ASTN2, SDC4, EIF4A1, ANXA4, DOCK11, ETV6, PLG, EIF3K, COL1A2, FAM89A, GPX3, SRRM2, CDH6, AK4, ZFY, NEGR1, PPFIBP1, POMP, WIPF3, SCIN, PAH, CERS6, CYFIP2, FHL2, MCU, KLF6, PAPPA, DAAM1, NUCLEOLIN, TUT4, LIMS1, CBR4, CLU, CLEC16A, SLC49A4, RFTN1, SPATS2, SYNPO2, MGAT5, SASH1, SAMD11, RAB11FIP3, EPB41L3, SPIDR, MORF4L2, ERBB4, HNRNPK, ATP5F1A, SSB, LAPTM4A, HIP1R, PHACTR3, MRPS6, CDH11, AGXT2, TOM1L2, NT5DC1, SRSF3, ADAM28, NT5DC3, BACH2, NELL1, RPL6, SIK2, EHHADH, EPSTI1, NRG3, ANAPC16, ATP6V0A4, PHF20, HPN, ATP11A, SLC2A9, IFRD1, EYA4, FGF14, ARMH4, SRGAP2, PRSS23, YWHAB, MMP7, USP9Y, CLIC4, ESRRB, HIF1A, MECOM, RASA2, PROM1, ARHGAP29, HS6ST2, SLC22A6, CAMK1D, WDR72, TOP6BL, ATRN, ITM2B, SYT9, GFRA1, PDGFC, PER2, DUSP1, HUNK, TENM3, LRP11, LIN52, ANTXR1, KCND3, PLPP3, TSPEAR, COBL, NPC1, TTLL3, CAND1, HLA-A, PTPRK, PITPNM3, ACMSD, TMSB4X, LHFPL6, PARP8, BHLHE40, CDK6, SLC7A7, SLC4A7, DCDC2, NAALADL2, SYTL2, HS3ST3A1, MAP4K4, DMD, MAOA, RPS27, NIBAN2, DECR1, ACSM2B, CTNNA3, SGCD, NFKBIA, SUCLG1, SPOCK2, STAT3, COL12A1, C12orf56, SCMH1, ENAH, LRRFIP1, TANC2, WWOX, FOXP2, NDUFB1, PALS1, SLC7A8, STOX2, RHOBTB1, NPNT, SAMD12, SLC5A12, KLHL24, PLCB1, SHISA6, NR4A3, ZNF521, KLF9, STS, CPEB2, IPCEF1, SNX9, AHI1, PIGR, VIM, PAPPA2, KITLG, NTN4, ITIH5, PLCL1, TPM1, TNFRSF19, PDE1C, MAP6, GPRIN3, SPCS2, ANKRD36C, AFF3, SRPK2, CRISPLD2, PISD, OSMR, USO1, CTTNBP2, TAF3, DPYS, TTC38, KNG1, PKP4, RUNX1, LNX2, WWC1, SLC17A3, CD99, VAV2, PTGES3, DIAPH1, CLIP2, PRKD1, ASS1, MYLK, RHEX, SRGAP2C, EGR1, CHD2, DYNLL1, ARSB, CDH2, PTGER4, PPP2R3A, NUP98, PSMA1, STK39, ITGAV, USP2, ADGRF5, TSLIG3A, ZNRF2, PTH2R, BCKDHB, STXBP3, THSD4, GLS, CHN1, UNC5D, SETBP1, EXPH5, ZNF804B, NFATC2, NRP1, RBBP8, SHANK2, RAP1B, TGFBR1, PLCG2, ZFP36L1, CD44, STON2, CCT8, GALNT14, TPD52, CNKSR3, TOX, HSPH1, RPL10, TGFB2, LIMA1, TBL1XR1, AAK1, COL8A1, ACY1, WDR26, SLC13A3, CGGBP1, DAB2, ZBTB16, ENTREP2, TUBB6, TAOK1, DYNC1I1, FRK, PLCE1, SAT2, SLC14A2, MTHFS, HYDIN, SUB1, IQCJ-SCHIP1, CSGALNACT1, FBXO21, GRM8, RAP1A, FGFR1, SH3BGRL2, PCDH7, NFE2L2, TMEM178A, SARAF, PFKP, LDAH, RHOB, RPS29, ST6GALNAC3, ZBTB20, TRABD2B, CACNA1C, RELL1, CHI3L1, FAT3, RASSF8, KCNIP4, RNF213, AASDH, SOS2, PRKAR2B, PTPN9, FNIP2, PDE4D, SNCA, ELMO1, SLC2A3, LSAMP, H3-3B, MAST4, GRAMD1B, PAPSS1, RPL30, MSR1, GNAQ, SVEP1, SNAP25, SESN3, DDX5, G6PC1, THADA, PHLDB2, SLC3A2, HRH1, EBNA1BP2, COL27A1, ST6GAL1, PHACTR2, SNTB2, ROR2, ADGRG6, C7, MKLN1, NFAT5, LONRF1, TNIK, NLGN4Y, SPAG9, INTS7, DDAH1, ATOX1, AGO2, DHRS3, EMP1, ABCB1, DISC1, CDKN1C, ABLIM1, MSRA, GPC5, TBC1D16, FGD6, FRY, ARHGAP42, FAM184B, RPL37A, ITGBL1, ZNF706, GTF2IRD1, TXN, ATRNL1, TES, CAT, EGF, PTPRF, RASAL2, TACR3, RFX2, MEF2A, PTPRS, FSTL1, KCNJ16, RAI14, AFMID, SPPL2A, MT-ND6, CLDN10, CTDSPL, INSR, TNC, CCN2, SFMBT2, EYA3, PER1, CCL2, XRCC4, KLF7, ALPK2, ERBIN, SPIN1, COL3A1, ZNF331, CDS1, GAREM1, ZNF611, RGS10, RTN4, XKR4, TBC1D9, DCN, PPARA, ANKRD11, TSPAN2, MBD2, UBE2H, NRIP1, PRRC2C, SIRAL2, CYB5A, PICALM, SLC41A2, ADAMTS1, ASPA, ACTR3, PIK3R1, SLC8A1, SLC12A1, MYO10, RNF115, NRXN3, CCDC14, RBM47, SKI, IGFBP7, NBEA, KCNT2, AGBL4, NRG4, TJP2, ACSL4, SORCS1, EIF5, CCDC178, SOX13, CSNK1G3, ROCK2, EMCN, SPAG17, GPC4, AP3S1, DOCK5, RNGTT, ADAMTS3, CAB39, DENND1B, SGMS2, SLC35F3, JAK2, HOMER1, ACSF2, PCDH15, KALRN, S100A6, TMEM266, PPA1, FARP1, ARHGEF38, MID1, ATP1B3, RASSF4, PDZK1, RYR2, CTTNBP2NL, CNTLN, RBFOX2, BCAS3, HSP90B1, PEAK1, PTPN1, CDC42EP3, ANKRD44, HLA-B, NDRG1, MET, SLC16A10, PLEKHG3, CDH1, NUFIP2, FMN2, H2AC6, HLA-E, STX7, GPRC5A, BACE2, IFNAR2, IMMP2L, RAD51B, AHDC1, PUDP, TAF15, CAP2, ATP5MC2, TFRC, P3H2, CARMIL1, FN1, KAZN, JAKMIP2, SRGAP2B, ITSN1, GPHN, EIF1, TFDP2, SORBS2, PLPPR1, CHTOP, CAMKMT, ABCC1, USP53, PDE10A, DNAH9, CDH9, VCAM1, CLIP4, UNC5C, PEBP4, RPL41, VCL, TRAPPC9, ADK, TANC1, TSHZ2, ASAH1, MYO1E, CUBN, PVR, DDX3Y, RPS20, CNTN4, TEAD4, CMTM8, ARHGEF28, LAMC1, COL5A2, MGLL, RSRP1, USP32, PTPN13, TBC1D1, NAV2, PDE5A, WASL, TPT1, HERPUD1, CADM1, FLNB, ARRB1, CEMIP, MAMLD1, GULP1, KDM5D, GOLM2, MFHAS1, COBLL1, DLC1, GXYLT1, BNC2, PTMA, ATXN7, ABI3BP, EIF3E, C12orf75, MED14, DACH1, RASGRP3, EIF4A2, EDEM3, PTPRQ, CCDC91, VMP1, NXN, RELB, GLYAT, CD24, RPL5, FMNL2, HSPD1, KCTD16, TOX2, UBR1, PACS1, RNF212B, MYH10, HMGB1, RBM25, PPM1L, MAP3K20, DENND5B, CPNE8, FHOD3, NFIB, CREB5, ARRDC2, TBC1D8B, TET2, TNFAIP8, FMN1, STK38L, SLC11A2, CLDN1, TANK, NBPF14, KIF13A, FYB2, EPHA4, MEIS1, SESTD1, ABCC3, BHMT2, CFAP221, HMCN1, CHST9, CSMD2, DIP2B, HNRNPH1, PDE7B, PDE1A, NCEH1, DDX42, TRHDE, TINAG, SLC28A1, CDON, CFI, SMARCC1, CALM1, L3MBTL3, PTPRB, EPHX2, CDC14A, NES, SLC24A3, TENT5A, CAMSAP1, DSTN, SQSTM1, SUPT3H, PCMTD2, SDK1, TPK1, ATF6, PDLIM1, TCF12, GNA12, KIF26B, PPP1R16B, PSMA6, GRIP1, SH3YL1, ITGA1, KPNA1, SLC22A7, ATOSA, ENY2, RGS7, AASS, DENND4A, ABL2, CALM2, UMOD, APP, HSP90AA1, MICAL3, OSBPL1A, GDA, KANK1, NLGN1, SLC6A13, BHMT, RHOBTB3, FAM133B, NQO2, SLC16A9, DNAH14, EIF4G3, RPS3, CRYL1, FAM110B, RAC1, MLXIPL, LRRC8D, SLC27A2, PLEKHA4, DLGAP1, HNRNPA2B1, PIK3C2G, NAMPT, CHRM3, IFI44, MAP2, ADAMTS9, ALDH6A1, HNF4A, ACSL1, ATP6V0A1, CREB3L2, SLCO3A1, CHD3, THBS1, LRP2, SEL1L3, ARL17B, AFM, ST13, H2AJ, SPATA18, PER3, ALDOB, HNRNPDL, IGFBP5, NPHS1, RWDD1, YBX3, FAM107B, HECTD1, BMPR1B, KLHL13, MAGI2, FILIP1L, COL7A1, TRIO, H3-3A, TMEM178B, AHR, SLC5A3, UBA1, SUMF1, MYO6, HSPA1A, ARHGAP17, TET3, TCF4, CD81, MAGI1, ALDH1A2, ZFP36, KATNAL2, LGR4, SSH2, KIAA1217, PGCKA1, NRG1, LPP, B2M, ANKH, SRSF7, SERPINE1, PDE3A, CEP85L, KCTD8, PLSCR1, INPP4B, NSMCE2, UPB1, PKHD1, ESR1, FOSL2, DLG5, VAMP2, HYCC1, CMYA5, PPP1CC, CCSER1, HDAC4, LEPR, PDE4DIP, NFATC1, SLF2, ANXA2, TBXAS1, LDLRAD4, PRLR, DNAH5, VEGFA, SEPTIN9, TPM4, ARSJ, TOP1, CA12, DNAJC6, SORBS1, RAB27A, RFTN2, NPHS2, CAMK2G, PPP4R2, BABAM2, RBBP6, SPOCK1, GSK3B, ATP10A, ESRRG, TPM2, PLCH1, STAG1, SPP1, FBXW11, SBSPON, NKD1, LRRC2, TMOD1, RORA, LTBP1, BLTP1, TXNIP, PRKCA, ZYG11A, HPGD, IP6K3, GNGT1, ACSM2A, ERC1, ADORA1, IL1R1, RAD21, RALGPS2, SAMD4A, COL4A2, CCDC148, IRAK3, TNRC18, LTBP2, TMTC2, TMEM51, RIPOR1, PRICKLE1, ZEB2, NEXMIF, SLC22A23, CCN1, XYLB, COX6C, TGFBR3, UTY, BCL6, SKAP1, LY75, LRRC49, DNAJC19, CLK1, FYRD1, FTCD, SAR1B, SPARC, NFKBIZ, SIMC1, PGAP1, AIF1, CCDC6, GPM6B, MALT1, AXL, EPS8, MXRA8, AOPEP, CASK, GPAT3, MTHFD1L, GNAS, RBFOX1, KMT2A, SYT1, CCDC198, EPHA7, PCOLCE2, ERC2, NALF1, SLIT3, CACNA1E, FCHSD2, SLC35F5, ASAP1, NASP, HAO2, COL4A1, CDR2, ADAM10, UGCG, HMGN1, CRY1, OXR1, ZNF804A, TPST1, HIVEP2, GLIS3, CSPP1, BEX3, EIF2AK2, B4GALT5, NUDCD1, ID2, INF2, SLC25A18, VOPP1, MITF, ACTG1, RAPGEF5, CYP3A5, UGT2B7, MYOF, EBF1, MMP16, ARHGEF26, SRSF2, FAAH2, SIK3, MTSS2, HSBP1L1, CAMK2D, SLC4A4, SGK1, WDR49, SLC36A2, SLC12A6, NFIA, LMCD1, FKBP5, NUP58, LPAR1, ACTN1, ATP10D, TRPM3, NFIC, PARD6B, RPL31, SRSF6, DPP6, MRTFA, ARHGEF18, RP1, GAS2, TENM2, SLC13A1, IGFBP2, RAB14, NOS1AP, CTNNAL1, MPC1, CIRBP, FLRT3, EXT1, NR4A1, LAMB1, PCMTD1, LPIN1, XPO1, SEMA3C, DTNA, AFF4, HSP90AB1, OSBPL10, SEMA5A, SORT1, RABEP1, MT-ATP8, DCDC1, TIMP3, ABTB2, HLA-C, CLSTN2

Column: 41467_2022_34255_MOESM6_ESM.xlsx-ENDO-Unnamed_0
Caption: the R package Harmony17 (Fig. 1a, b). Differentially expressed genes were identified (Supplementary Data 1–**3**)  Supplementary Data 3
Genes (1992): CEP350, SGK3, CPVL, SLC6A19, MACC1, LONP2, RSRP1, SPARCL1, CHSY3, GPR137B, COL8A1, PLS3, CD93, SPEF2, RPL41, KCNJ15, ATP1B1, MESD, FGFR1, NFIX, KCNJ16, TMEM232, CHN1, NTN4, ATP6V0B, CNOT6L, KIAA1191, ABCC6, ENPP3, CCDC148, IL1R1, SSR3, GOLGB1, USP31, HNMT, ACTB, TNXB, SOS2, ACSL3, ANK3, SLC5A12, WDR1, ZC3H12C, POLD3, PATJ, ACADM, FNBP1, HIPK2, EPHB1, IMMP1L, CPM, RPL11, RPS9, HECW2, RNF152, SERPINF2, WFDC2, KLHL2, CTTNBP2NL, GRAMD2B, PKN3, HPN, APBB2, RAB11FIP3, RGS6, CD59, MYO5C, EML1, KLHL28, MRTFB, FOXO3, SWAP70, RIPOR2, RAPGEF5, NPTN, AFF4, GLUL, DUSP6, ACTN4, ARFGAP3, MINDY2, FAAH, HDAC6, HRH1, GPC5, PELI1, ATP6V1H, TRERF1, EMP1, ZNF366, HDAC9, HDGFL3, RPS6KA2, ATP5F1A, SLC38A11, FGFR3, EXOC3L2, DSTN, CLMN, PREX2, TOP1, SLC34A1, ABAT, NFE2L1, SETD3, SVIL, EDIL3, ECI2, CCDC14, RNF122, LDLR, TUBGCP3, TTYH3, RPL28, ZBTB7C, ELN, LIMK2, LYN, SORBS2, SF3B1, MCAM, NR4A1, TBCA, PTH1R, TNC, CKB, YAP1, FBLN5, KAZN, ZNF608, MAPK11, FAT4, CRHBP, ACSS2, PEPD, PGM5, IGSF11, CTTNBP2, CLDN5, GATM, WDR72, ARMC9, CLYBL, PECAM1, ARHGAP23, STOX2, SH3GL1, NHSL1, ECHS1, EIF4G3, NRP1, PCDH9, CD74, CFH, TMPO, L2HGDH, DECR1, MEF2C, OGDHL, MUC20, SAMD4A, NUCB2, PHACTR1, NAV3, FRY, UBXN2A, SLC23A2, UGCG, RNF145, APBA1, FBXO21, ATP6V1B2, GOT1, CFI, ROBO2, CNN3, GPR155, FAM171A1, EPHX2, RELL1, TNFRSF11B, KIF21A, SLC12A6, ENTPD5, ITGB6, ZFYVE1, ADAM17, NFIB, FTL, POR, DOC2B, CWF19L2, JDP2, MGAT5, AMN, UACA, SOCS3, PDLIM5, XYLT1, CECR2, HSDL2, ZNF385D, HIVEP2, AQP1, ASPA, TPCN2, LIPA, VCAN, ANPEP, RHCG, AHCYL2, XPO1, FOSL2, MACF1, PEBP1, SLC2A11, FBLIM1, DIPK2B, RBKS, SPART, CBLB, TIAM2, WWTR1, ADGRF5, PLG, ACADVL, OSMR, MPZL2, PANK1, ZNF609, MAGI1, PGS1, CCDC149, ACER3, KCNJ1, ARHGAP10, PLAT, UTY, WNT2B, GPHN, LAMB1, COTL1, EHHADH, CPSF7, DNASE1L3, GNB1, RPL37, PRLR, RHOJ, MGMT, ETV6, PDZD2, ATP8A1, GPCPD1, PLEKHA1, CD46, MYH10, PTPN4, CRADD, LNPEP, CAPN3, MLKL, AUTS2, BTNL9, HOGA1, PAPLN, COL23A1, LIN52, LTBP1, SLC4A4, ENPEP, PPP3CC, RBBP4, TRPV1, PCDH7, SELENOO, TRPM7, RAB11FIP1, INSR, MT-ND5, NBEAL1, KCTD12, LPGAT1, ERO1A, TFDP2, DPY19L2, SHPRH, WNK1, CEMIP2, PLCE1, RPS27, DDX21, MYRIP, YBX3, MARCHF3, ZFPM2, MYO1B, BHMT2, FNIP2, HDAC4, NFKB1, ARHGEF10L, SND1, TRA2A, GRB14, SLC2A9, CALCRL, LMBR1, SBNO2, LIMS2, TTC38, CCDC66, IFI44, AASDH, OTUD7A, ARGLU1, DNAJC5, RAPH1, TDRP, EVA1C, KIRREL1, BMPR2, PGPEP1, AIG1, PLXND1, FLI1, CAT, MAF, FES, EFEMP1, ADGRG6, C7, ZNF44, SMARCA1, PTEN, VMP1, LRRC1, RPL12, ACMSD, AGMO, PNISR, IGFBP3, EGF, ANKZF1, RHOQ, ZMIZ1, SFXN5, SMAD9, RPS6KA5, NR4A2, ITGA1, FHL1, UAP1, PTPRE, DENND6A, ACSF2, FGF14, FXYD6, HK1, CCN2, DYNC2I1, HSD11B2, NEO1, AGBL4, CLK4, ERC1, CD58, SRGN, SLC33A1, DDIT4, CALM1, IFI44L, ST6GALNAC3, VEPH1, ITPKC, DCAF8, UTRN, ITGB5, KLHDC2, SULF2, KCNT2, ADAMTS3, EVC, CMSS1, WDFY2, TEAD4, PLCL2, NKTR, MAOB, TNFRSF14, DOK6, PAPSS1, ENTREP2, EIF1, ANKRD28, LAMC2, CCNL2, HAO2, FXYD2, LRRC28, WDR43, ZFAT, TMEM255B, SKI, CACNA1E, NOX4, MCRIP2, TSPAN4, SLC7A1, ATP2B4, ATN1, TIPARP, H3-3A, TRPV4, ACOX1, TGFBR2, CASP4, ZNF423, BBOX1, RAD21, RHOBTB1, BICDL1, SMC3, TMEM192, RABGAP1L, GPRC5A, ATP5MG, SLC2A4RG, CAVIN1, TMPRSS2, COL12A1, RUNX1T1, PAIP2, SNTB2, ZFP36L1, NACC2, CYFIP2, ELP4, SPNS2, ADAM9, N4BP2L2, ADGRV1, INPP5A, FOS, MST1, GALM, RBFOX2, DZIP1, KIFC3, HMCN1, NSD1, ZNF91, PDK4, PCLO, NPL, SMAD1, COLEC12, PLAG1, FKBP1A, ARHGAP15, CLIC4, TRIM4, SLC22A6, BBS2, PITPNB, PDLIM3, CIRBP, ZNF75D, SAT2, CSPP1, FEZ2, FAP, ANTXR1, SEMA3A, SLC22A5, MAPRE2, SCP2, ANKIB1, DENND5B, LEPR, UPP2, RAMP3, CAMK1D, NOS1AP, SLC27A2, EXOC6, MTHFD1L, ADAMTSL3, DDX5, ALDH1L1, PAX8, ABTB3, PPP1R9A, LAMA4, PROSER2, FLT4, MDH1, CD24, SLC25A44, AFF1, PIGR, KRIT1, SHMT1, FMO4, TTC28, SHB, MRC1, C1RL, HSPA8, CSGALNACT1, ENOSF1, PCDH11Y, TSC22D3, SLC20A2, MYO9A, FHIP1A, MCL1, MAP3K14, PTPN14, TBL1XR1, GLCE, SLC26A5, HADH, APOE, RHOBTB3, CXCL2, MYO1E, HS6ST2, TCF7L1, SAMD9L, MT-ATP8, CTSZ, EPHA7, LRRC32, ZSWIM6, TXNIP, ALDOB, CRYL1, ERBB3, GOLGA4, FOXP1, SEL1L3, CMKLR1, SCN7A, LRMDA, TENM3, NISCH, FBXO7, KLF10, RANBP3L, ADAM10, ALDH3A2, FAM184A, PARVA, CPAMD8, FAM13B, SIK3, DGKD, CDHR3, CERS4, ATP5F1C, SNAPC1, ATP2B1, FTH1, SRSF3, NBEA, TPM3, TMEM184B, TCP11L1, UNC13B, RAB31, SREBF2, PC, CAPZB, CACNA2D3, LNX1, ENTPD1, MIDN, TSPAN5, FAM111A, WDR33, WDR59, TTC21B, ESPN, LAMC1, SNX29, PARP10, LGR4, RXFP1, AP1S3, LRRC8C, DKK2, SH3PXD2A, PRDM16, BNC2, ARHGEF12, TENT5A, RTTN, STAT3, FLRT2, AKAP13, AGXT2, RMND5A, NRG3, GNAI2, PARP8, RBMX, CYRIB, SAMD12, RASGRF2, TCF7L2, RPRD1A, SHC1, CASKIN2, GABARAPL1, ACSM2A, STC1, MOK, MSRA, CCDC91, FREM1, SCN2A, ZNF808, TC2N, IL3RA, AUH, PDE5A, HMGB1, TANC1, RPL32, AFMID, ARID5A, RASSF3, NR4A3, BCL9, NAV2, BAG4, FBXO17, ASPH, ATP1B3, JARID2, SLC45A4, SLK, RGN, LAPTM4A, TFPI, SPECC1, VCL, SLF1, HLA-C, TBL1X, RALGAPA2, ITGA2, SLC7A7, IFNAR2, ZNF521, EPS15L1, OPCML, EML4, BIRC3, PRICKLE1, NOTCH2, EFHD1, TUSC3, FBN1, PLSCR1, WDR91, NCALD, KLHL29, COL4A2, VAPA, ATP13A3, HAGH, PIP5K1B, FXR1, IMPA2, ANO2, ARRDC2, EFNA5, PLEKHA6, SLC35B4, LOXL2, CDK17, SMURF2, SEPTIN9, B2M, FRMD3, LARP1, UQCRH, LMCD1, NOL4L, APOLD1, THUMPD1, RAPGEF1, HEG1, GRAMD1A, SEC14L1, FAM227B, BRD2, SPRY1, FTCD, GDA, CCL2, RASSF4, P2RY8, ITGB1, ACOT11, GLS, CCDC3, RNF144B, SRSF2, ANGPT1, RPL34, RUNX1, RFTN1, RPS27A, ADAMTSL1, DAB2IP, PAH, LARP4, PCDH17, LLGL2, ZNF644, RFX2, WARS1, HSP90AB1, MAOA, SCMH1, DEPP1, RPLP1, FRAS1, PPP3CA, FOXO1, SLC6A13, NELL1, WASHC4, KLHL24, RBP5, TEAD2, NINL, MTARC2, KCTD16, CYP4A11, SNED1, RNF217, CDH2, SLC9A9, PTGR1, KANK3, SORCS1, SLC25A33, PIP4K2A, IQGAP1, NSMF, AKAP6, TUBB6, RCOR1, CDH9, GRIP1, LARP1B, NOSTRIN, PARP14, LPCAT2, SERINC5, ABLIM2, ABCG1, ADRA1B, RFX3, CMYA5, GBE1, IQCJ-SCHIP1, TCF12, PRKAA2, TMCC1, ARAP2, DOCK1, ZNF618, MAFK, KHDRBS3, CLEC1A, PCK1, UVRAG, TINAG, TNRC6A, ANKRD33B, RARB, EGFL7, COX7B, RPS19, PIAS1, SORD, RPS2, VPS13C, TNIK, TPM1, CHD9, ABHD6, DST, MT-ND2, RPS3A, CLDN10, RPS29, SLC17A3, RBPMS, SLC22A8, RPL26, NHLRC2, NDUFS1, BOD1L1, SLC71A1, ACTR3, ACTR2, DTNA, VPS41, RCAN1, TIMP3, MROH7, AASS, MRPS31, SERPINE2, SELE, ELK3, PLEKHA7, SLC5A10, OGDH, SLCO2A1, ATP2A3, PARVB, ZNF69, TBCD, ZNF133, GNB4, PXDN, SLC47A1, COL1A2, SUGCT, NCOA7, HERPUD1, BCL6, CBL, KHK, SNTG2, LCP2, FILIP1, EDA, SRGAP3, SEC24D, HIPK3, SLC12A3, P4HA2, SEMA6B, FBP1, CMC1, HIVEP3, GANC, MSRB3, EIF5, GPT, SOS1, GALNT14, PDK2, GLIS3, SLCO4C1, PLEKHA5, RBBP8, PITPNC1, PSD3, XRN2, AFM, ARHGAP29, COL15A1, GOLPH3, PCED1B, SKIL, LIFR, PPP3R1, RASIP1, FRMD6, PTPN1, ZNF697, FAM219A, ADGRL4, SNCAIP, GRK3, FBXO9, ATXN7, ARIH1, TRHDE, DGKH, SPRED1, ABCA5, SLC14A2, CALB1, LTBP4, TMEM117, PAQR5, CASP8AP2, NAPEPLD, AHCYL1, CLIP4, CLUH, PTCD3, AKAP17A, SMURF1, GADD45A, SH3PXD2B, PFKFB3, TPD52, SHISA5, ADD3, ZC3H6, KLKB1, SLC6A12, ADAMTS17, LDLRAD3, DGKE, TRIO, SYNJ2, TMEM178B, JHY, PAM, ACVR1, TNFAIP8, GPC6, RAD50, ROR1, KLF9, MAP1B, ADAM19, TMEM87B, SLC36A2, CLK1, AKAP9, NIBAN1, EXT1, PRODH2, CTSH, DEPTOR, RAB27A, GALNT7, DLG2, LRP1B, CDYL, ZNF331, ZBTB46, SUSD6, SIRT5, MAGI2, CEP170, ACSS3, PTPN2, SUPT3H, HIVEP1, STOM, EFNB2, PSME4, MLXIPL, THBS1, SPATA6L, ASTN2, PDLIM1, ALDH6A1, LATS2, CCDC50, FER, PDZK1, MSN, NRP2, LRIG1, SCNN1A, TSHZ3, RABGEF1, TAF1, ACTG1, ALDH4A1, TGM2, MCTP1, PTPN12, HSPD1, PPM1B, MACROD1, CDH5, NR5A2, CDC42SE2, FGGY, CFAP54, SELENON, ARHGAP6, MYLIP, LYPD6B, ADAMTS1, NFKBIA, TRIP4, KCNMB2, TRIP11, PRR13, AFAP1, YPEL2, MB21D2, SLC60A2, KL, TNFRSF10D, NUP98, C1GALT1, PTMA, EYA2, MTSS1, D2HGDH, FAXDC2, SETD2, SYNE2, LONRF3, DSCAML1, ESYT2, PLCB4, PDE4DIP, ST13, CAMK2N1, KANTR, ANKRD26, LRRK2, TACC1, CYP3A5, PIP5K1C, CRY1, DIAPH1, TM4SF1, CPXM2, CMIP, RAB20, SNX5, TBC1D19, UMOD, RESF1, GALNT10, OCIAD1, STK32B, MAP3K8, FGF13, FNDC3A, ATF6, CDHR5, DLGAP1, TM7SF3, MBOAT2, TNFRSF1B, PPP2R2B, MXD4, ADCY1, MAMLD1, KNG1, ACTN1, ERG, TEK, ENPP6, PDE4B, COL3A1, GRB10, MAP2K6, CDH11, CABLES1, NR3C2, RPL35, GMDS, RIDA, GPAT3, SSH2, TUG1, GABBR1, PDE3A, HPS3, PLSCR4, KATNAL2, TRMT11, CHD3, HDAC7, SUSD1, MFHAS1, GAB2, NCOA3, ARL15, CEP57L1, GIPC2, EFCAB13, EVL, CMTM4, IVNS1ABP, COQ4, VWF, GRAMD1B, CD200, ACSM2B, ST18, LINGO2, ID1, RPS14, PFKFB2, HSPA12A, PDCD4, ZHX3, LPIN3, MT-ND6, PEMT, MAP4K4, PARD3B, NOTCH1, DGKG, PDXK, CLEC2D, PBLD, TCAIM, HHAT, BMP6, FLNB, SEMA3C, RPL35A, PALD1, SEM1, PFKL, MIOX, SLC2A3, MALRD1, FGD4, LITAF, JAZF1, FBXW7, SMAD3, COP1, PWWP3A, F11R, TCF4, PRKG1, SLC4A7, LCLAT1, NT5DC1, EBNA1BP2, ATP5F1E, CAMTA1, SULF1, SLC7A8, CDH6, KCNQ3, DNAJC1, IGFBP7, PIK3C2B, HIF3A, ZMYM5, DPEP1, TMEM123, TOX3, RASGRP3, FMR1, MARCHF1, CMBL, GLG1, CHPT1, SLC43A2, COX4I1, ABCA1, HIBADH, HNF4A, ZFP36, RELB, TES, IL1RAPL2, COL5A2, WDR13, TRAF3, ALDH7A1, PLIN5, GRB2, ZRANB2, ZMYND8, MPHOSPH8, TNFAIP1, LYPLAL1, ZFAND3, CLSTN2, TOP6BL, S100A6, SLC20A1, CADPS2, GARRE1, KIAA1549, OGA, NLK, MT-CO1, FZD4, IP6K2, LAMA2, RASGEF1B, LAMA3, STARD7, DLC1, PPP1R12B, CEP112, FAM53B, HOMER1, FAM20C, STK38L, PHACTR2, ANXA3, ITGB4, SLC47A2, RPS8, TBC1D8, PBX1, NEDD9, SON, RNF19A, PRP4K, NDRG1, IFT88, MET, XPNPEP2, CD2AP, RPS24, ITGB8, ITGB3, FYB2, DHRS3, SPEN, ADIRF, ABCC4, LTF, AKR1A1, SGK1, HLA-DRB1, GHR, ACSL4, CCNYL1, CREBZF, BNIP3L, RCL1, PHYHIPL, ATP5MK, SLC22A7, IL18R1, ITGA5, ZFY, SEMA5B, SYCP2L, DUSP1, SLC8A1, SLC13A3, ACAA1, TBC1D22A, SHANK2, ZHX1, TMEM213, INPP5D, ADAM12, TMEM245, PCM1, PPP1R16A, ARSB, ADGRB3, SLC26A7, THRB, SPOCK1, SLC16A9, ABCC2, SEMA6D, RNPC3, NRK, CELSR1, SLC66A2, RAPGEF2, MCU, DENND5A, PPARGC1A, RPL10, CAVIN2, SULT1C2, TENM4, IL33, NCOA2, UQCRC2, FN3K, RNF144A, EPSTI1, SCIN, HNRNPDL, DOCK10, MYOF, CPNE8, NCOR2, FUT6, ACY1, SAFB2, ITPR2, SYTL2, CCDC144A, STARD8, UBR1, B4GALT5, EIF2AK2, ANXA5, XAF1, TMEM204, NFAT5, DGKI, PARP9, SLC12A1, ATP8B1, UBE2W, DHTKD1, ABL2, TFCP2L1, RPS15, NFKBIZ, ZEB2, SLC25A42, HPD, TMEM165, PIK3C2A, PRUNE2, ANXA4, ADHFE1, SAMD5, CAPN12, ZNF518A, CCNL1, LHFPL2, SEPTIN10, ELOVL5, ARHGEF3, ATP11A, BDKRB2, GLYATL1, VEGFA, ATOSA, DISC1, PACS1, GPRIN3, CSMD1, KMT2E, ADAMTS6, FAM110B, SFXN2, SLC35F5, CRIP2, PHLDB1, ESRRB, TCEA1, PAX2, MECOM, CPEB4, RPL18, VAMP2, USP53, FSTL1, TLL1, RFC3, DNASE1, FRMD4A, RP1, EVA1A, LASP1, ZNF704, CRIM1, CCN1, ACSM3, IRAK2, STAB1, CAMSAP2, CDK14, DPF3, MAPKAPK2, MICAL2, ZDHHC21, CNTN4, ADD1, FAM20A, KCNJ3, GKAP1, GLDC, NRXN3, CYB5A, PTPRG, WWC1, SIPA1L2, EPB41L3, SNRK, PCTP, SGMS1, KDM6B, AP3D1, SGK2, PRKD2, AOAH, LRRFIP1, TNFRSF10B, SESTD1, ADGRL2, CA12, ITPR1, VASH1, KCTD3, PTBP3, TIE1, CUBN, ATP11C, PREPL, NCEH1, GJA5, RBBP6, RERG, ANKRD44, HGD, LHFPL6, PLXNB1, NOD1, RALYL, RPL31, PGM2L1, CC2D2A, PDE7B, RPS12, PDZRN3, MAP3K5, ACO2, DOCK9, TMEM106B, GAREM1, CD55, BAIAP2, VPS13A, GASK1B, DOCK8, MEIS2, STS, ZFHX3, TBC1D14, G6PC1, TBC1D10A, RPS28, MAPT, TP53BP2, F8, FAR1, PCDH15, TMEM52B, TACSTD2, SERPINE1, EIF3E, SPTBN1, ANKHD1, KIF26B, STK24, TAGLN2, PEAK1, CDK10, MAML3, ERRFI1, CHDH, ATP8B4, ZYG11A, COPA, ZNF780B, FNDC3B, PROM1, ATRNL1, SNX9, ANK2, FHIT, SPP1, NFATC1, MRTFA, ARHGEF28, WAPL, PRKCA, XPA, CHIC2, PRKCE, PTPRJ, BRD10, SESN3, SQSTM1, UPP1, STX12, TRPM3, ESRRG, COL4A1, SFMBT2, ADCY9, ITGA8, ZNF385B, GNAI1, PHLPP1, ADAMTSL2, MYH9, CNNM2, MTHFS, MYO1D, RAB12, ZKSCAN1, IQGAP2, DGKB, KLF4, ID2, ACO1, RPS7, DMD, PUM1, ANXA2, PALM2AKAP2, MAEA, SHROOM2, FBXL7, SLIT3, HIF1A, SLC1A1, AKAP12, CACNA2D1, RAD51B, PPARA, CHRM3, SRSF5, TGFBR1, IGFBP5, GPX3, NACA, VWA8, RPL21, LPP, ROBO1, CDKL1, RHEX, VEGFC, EGR1, ARHGAP17, ITGAV, ZNF655, PDE7A, CLCN5, ATP5F1D, ASIC2, COBL, SPAAR, CAMK2D, TMT1A, ELMO1, LRIG3, RHEB, GALNT1, VDR, RGL3, CDC42BPB, MT2A, NEGR1, CRTC3, ITGBL1, HSF1, SRGAP1, MIA2, CEBPD, PLCG2, KANK1, GALNT18, DOCK5, RPL37A, CACNB2, FKBP5, MMP7, NNMT, CCDC30, TLE1, SLC17A1, HADHA, KIFC2, CYP4V2, SLC28A1, SECISBP2L, RASA2, DCDC1, TSHZ2, RAPGEF3, RLF, IFT43, NXN, TSPAN18, ARPC1B, NUAK1, DPYS, CORO1C, L3MBTL4, KIAA0825, FMNL3, ENO1, SOX4, MUC1, RNF212B, KITLG, SLC3A1, KCNH6, ARPC2, FGD6, NAP1L4, MME, NCKAP5, COX6C, CGNL1, CD44, EMP2, RCOR3, PTPRK, IL6R, BMP2K, TRABD2B, ATP1A1, HECW1, CYP4F3, PTPRC, KCNK5, PAPPA, HLA-DRB5, EPB41L5, MRPS6, HLA-E, NECTIN2, DAB2, SLC16A12, DMXL1, TGFB2, TMTC2, PCNX2, MSI2, NKAIN2, CA8, ATF3, PRKN, BIN3, ANKS1B, OSBPL1A, SLC30A7, AK4, GSE1, ARHGAP24, RBFOX1, AK3, P3H2, SLIT2, PUDP, PDE1A, BCR, HERC6, CALD1, ZFAND5, ACSS1, DMGDH, SNTG1, EPS8L2, NALF1, AK9, RIN3, FER1L6, DCDC2, SYNPO, CLDN1, TENM2, TLN2, EZH1, URGCP, DNAJC18, AR, PLEC, DLL4, NRG2, NHEJ1, DCLK1, TENM1, EHBP1L1, SLC12A2, KLHL5, PAPPA2, NQO2, BACH1, CFAP70, AGO2, PTPRB, CTNNA1, ZBTB16, PDIA5, MYO9B, ABLIM1, RNF115, PPP1R21, SYNE1, CRISPLD2, ZNF718, ZDHHC13, RILPL2, KIF12, MYO10, SLC22A11, NEDD4L, PFKP, SPATA13, ACAD11, BCAR1, PDE2A, UBA6, NFATC2, SINHCAF, MGLL, LMNA, EGFR, CDC37, EIF4A2, TMEM63A, LRRC8D, ASS1, HSPA4L, BCL2L13, KCNMB4, NDUFB1, CCAR1, BACH2, STPG2, VPS37B, ZNF804B, CTNNB1, AGFG1, BHLHE40, UCK2, PPM1L, LUC7L3, UGT8, MAP7, PLCL1, USP2, HYCC1, CFAP161, ZMAT1, PIK3R3, CD36, CALU, USP9Y, DPYSL3, SLC38A1, RPL36, CA10, KALRN, SIRAL2, CRYBG3, CACNA1D, ANAPC16, MCTP2, PLD1, CMTM7, CEP152, FBXL2, RAC1, PNRC1, NAALADL2, FREM2, ZNF721, LSAMP, LDHB, RPL7A, KCNMA1, TPT1, MAST4, TMTC1, TEAD1, MT-ND4L, UPB1, HSPB1, LIMS1, EEA1, SGIP1, PLEKHG1, ADAMTS9, JADE2, GNGT1, PTGER3, SGMS2, ITGB3BP, SH2B3, SRSF6, SHANK3, KDR, NPDC1, PLCB1, PKIG, ZNF410, ERBB4, RBMS1, PMEPA1, SEMA3F, ATP6V0A4, GLYAT, UHRF2, LRP2, SLC13A1, RALGDS, TOM1L1, MGAM, DIAPH2, CREB5, PAWR, GLIS1, PPP1CB, HMGN3, MAP3K13, SOD2, TRPM6, IL15RA, EMX2, SMAD2, RAI1, CACNB4, KLF12, NEK7, CHST15, XYLB, PLOD2, NDST1, ELOVL7, CALCR, CLU, IDH2, SLC22A12, RAI14, ACAT1, ARRDC3, ARHGEF38, KIAA1958, ROCK2, THSD7A, BHMT, BACE2, BICC1, FAM107B, EMCN, PHF3, KLHL13, PPP4R1, RASA3, ECHDC2, IQSEC1, DEFB1, TPCN1, CASR, CLDN16, SUCLG1, SYT1, SERPING1, HDHD3, TSLIG1, ENOX1, PLPPR1, RAP1B, HSP90AA1, PICALM, CUL5, JMJD1C, EHD3, SSH1, AOX1, RPL22, ATXN1, C12orf75, RPS20, DOCK6, HIBCH, SDC2, CALCOCO2, FILIP1L, SH3YL1, TOGARAM1, TOB2, AOPEP, USP40, SRSF11, RPL6, GAS6, USP12, CEACAM1, EGLN1, NDUFV1, DISP1, KLF6, MTR, REV3L, CNKSR3, PALLD, GAPDH, CMTM8, ARL13B, MVB12B, PLXNA2, NAMPT, ENAH, STRN3, HSPG2, ENPP2, PLEKHH2, NT5C3A, MAN2A1, RPS3, IGF2BP2, PRKCH, MTIF2, SNX30, ANKS1A, MBNL1, MGME1, CDH13, SLC25A48, USH1C, BTG1, RTN4, MTERF4, ABCB1, ACACB, CCSER1, ACADSB, PDE3B, JAG2, CHD1, ELL2, BDH2, CTTN, PAN2, RPL17, ZYX, MID1, MTURN, KHDRBS1, COX7C, NIBAN2, RCAN2, GRK5, FAM107A, DDX17, DDAH1, NHERF2, USP33, ARID5B, DOCK11, NFATC3, BKGD, ACSL1, SPSB1, MPC1, CREM, CRPPA, TAF1D, DAPK1, CPEB3, OTOGL, UBE2H, FYB1, GPD2, AHR, TNFSF10, SLC5A2, PTH2R, CHSY1, FN1, TANK, RAB3IP, TMEM181, TBC1D8B, NPAS3, ITPKB, FHL2, PALMD, SLC16A10, MYO5A, ALDH2, ROR2, TMEM233, NOL10, PTBP2, ETS2, SYNPO2, CPNE5, SNX27, SERP1, LAMA5, SLC25A16, MTFR1, TMEM72, HOOK2, SLC5A3, TPM4, VCAM1, LRRK1, CLCNKB
